Paper: PMC12283288
Gene lists read by software from the paper's tables and supplementary files (Rummagene). Names were converted to human gene symbols, whatever the organism studied; row order is not kept.

Column: Table1.xlsx-Sheet1-Supplementary_Table_1_Ferroptosis-associated_genes
Genes (790): ABCB10, ABCB6, ABCC2, ABCC5, ABCF3, ACADSB, ACO1, ACOT7, ACSL1, ACSL3, ACSL4, ACSL5, ACSL6, ACTB, ACTR1B, ACTR2, ADAM15, ADAR, ADCY10, ADIPOR1, ADSS2, AFF3, AHCY, AIFM2, AIM2, AKAP1, AKR1C1, AKR1C2, AKR1C3, AKT1, ALAS2, ALB, ALDH1A1, ALDH1A3, ALDH3A2, ALDH7A1, ALG3, ALKBH5, ALOX12, ALOX15, ALOX5, AMBRA1, AMER1, ANKRD1, ANO1, ANXA3, APEX1, APOC1, APOE, APOH, APOL3, APP, AR, ARG2, ARHGAP6, ARPC1A, ASAH2, ASCL4, ATF2, ATF3, ATF4, ATF6, ATG16L1, ATG5, ATG7, ATIC, ATL1, ATM, ATP5F1A, ATP5F1B, AURKA, AVP, BACH1, BAP1, BCAP31, BCAR3, BECN1, BEX1, BGN, BIRC5, BMAL1, BNC1, BNIP3, BNIP3L, BSG, BTF3, BUB1B, C19orf12, C1QL3, C1QTNF6, C8orf76, CA9, CALCOCO2, CALR, CAPG, CARS1, CASK, CAV1, CAVIN1, CBS, CCL5, CCT3, CD274, CD276, CD36, CD44, CD59, CD82, CDC25A, CDCA7, CDH2, CDH4, CDK1, CDK12, CDK14, CDKN1A, CDKN2A, CDO1, CEBPA, CELF2, CEP290, CEPT1, CERS6, CHAC1, CHMP1A, CHMP5, CHMP6, CHPF, CIRBP, CISD1, CISD2, CISD3, CKB, CMTM5, COL5A1, COMMD10, COPZ1, COQ2, COX4I1, COX5B, COX7A1, COXFA4, CP, CPEB1, CPEB4, CPLX2, CPT1A, CREB1, CREB3, CRIM1, CRY2, CRYAB, CSRP2, CST1, CST4, CSTA, CTH, CTNNB1, CTNND1, CTSB, CTSE, CUL4A, CUL4B, CUL9, CX3CL1, CYB5R1, CYBB, CYGB, CYLD, CYP24A1, DAZAP1, DCAF8, DCD, DDB1, DDHD2, DDR2, DECR1, DHCR7, DHODH, DKK1, DLD, DNAJB6, DNAJC12, DNAJC7, DNMT1, DNMT3B, DPEP1, DPP4, DPP9, DUOX1, DUSP4, ECH1, EEF1A1, EEF2, EFEMP1, EGFR, EGLN1, EHMT2, EIF2AK3, EIF3H, EIF5, ELAVL1, ELK4, ELOB, ELOC, EMP1, ENO1, EP300, EPHA2, ERBB2, ERCC6, ERN1, ERVW-1, ESR1, ETFA, ETV4, EZH2, FABP1, FABP4, FADS1, FADS2, FAM120A, FANCD2, FASN, FASTKD4, FBLN1, FBXO31, FBXW7, FCN3, FDFT1, FDX1, FFAR2, FGF21, FGF4, FGFR1, FH, FHOD1, FKBP2, FKBP3, FLRT2, FLT3, FLVCR2, FMR1, FOSL2, FOXA2, FOXC1, FOXN4, FOXP1, FPR2, FSCN1, FTH1, FTL, FTMT, FUNDC1, FUS, FXN, FXR1, FZD7, G3BP1, G6PD, GABARAPL1, GABPA, GABPB1, GADD45A, GALNT14, GCH1, GCLC, GCLM, GDF15, GGT1, GJA1, GLS2, GOLPH3, GOT1, GPD2, GPM6A, GPX3, GPX4, GPX7, GRK4, GSK3B, GSS, GSTM3, GSTO2, GSTZ1, GTF3C4, H1-1, H1-10, H1-2, H1-3, H1-4, H1-5, H2AC1, H2AX, H2BC12, H4C1, HACE1, HAMP, HAS2, HCAR1, HCRT, HDDC3, HDLBP, HECTD3, HECW1, HELLS, HIF1A, HIPK3, HIVEP3, HJURP, HLF, HMGB1, HMGB2, HMGB3, HMGCL, HMGCR, HMGCS1, HMOX1, HNF4A, HNRNPA1, HNRNPA2B1, HNRNPC, HNRNPD, HNRNPM, HPCAL1, HRNR, HSD17B11, HSDL2, HSPA5, HSPA8, HSPA9, HSPB1, HSPG2, HTR2B, IARS1, IBA57, IDH1, IDH2, IFNG, IGF2BP1, IGF2BP2, IGF2BP3, IGFBP7, IKBKG, IL37, IL6, INSR, IQANK1, IREB2, IRF1, IRF8, ISCA2, ISYNA1, ITCH, ITGA6, ITGB5, ITGB8, JAK2, JAM3, JUN, KAT2A, KAT5, KBTBD7, KCTD10, KDM1A, KDM3B, KDM4A, KDM5C, KEAP1, KL, KLB, KLF11, KLF14, KLF15, KLF2, KMT2D, KPRP, KRAS, KRT1, KRT10, KRT14, KRT16, KRT17, KRT18, KRT19, KRT2, KRT5, KRT6A, KRT6B, KRT9, LACTB, LAMP2, LASP1, LCN2, LCP2, LDHA, LGALS1, LGMN, LIFR, LILRB1, LMNB1, LONP1, LPCAT1, LPCAT3, LRFN5, LTBP2, LTBP4, LTF, MAFG, MAL2, MAP1LC3A, MAP1LC3B, MAP1LC3C, MAP3K5, MAPK1, MAPK3, MAPK8, MARCHF6, MAT2A, MBOAT7, MBTPS1, MCM4, MCM5, MCOLN1, MCU, MDH1, MDM2, MDM4, ME1, MEF2A, MEF2C, MELTF, MEN1, MERTK, METTL14, METTL16, METTL17, METTL3, MEX3A, MFGE8, MGST1, MIOX, MITD1, MKRN1, MMD, MMP2, MNT, MPC1, MPHOSPH10, MRPL19, MTCH1, MTOR, MYB, MYC, MYCN, MYEOV, MYH16, MYOF, NADK, NAMPT, NAT10, NCOA4, NDFIP1, NEDD4, NEDD4L, NF2, NFE2L1, NFE2L2, NFKB1, NFS1, NGLY1, NINJ1, NKAP, NOL10, NOTCH2, NOX1, NOX4, NPEPPS, NPM1, NQO1, NR1H4, NSUN2, NSUN5, NUPR1, OGDH, OPA1, OPN3, OTUB1, OTUD5, P4HA1, PANX1, PAQR3, PARK7, PARL, PAX8, PCBP1, PCBP2, PCBP3, PCDH20, PCDH7, PCDHB14, PCSK6, PCSK9, PDE3B, PDGFRB, PDIA4, PDIA6, PDK4, PDP2, PDSS2, PEBP1, PEDS1, PFDN6, PFKFB3, PGAM1, PGAM5, PGRMC1, PHGDH, PHKG2, PIAS1, PIM1, PINK1, PIR, PITX2, PKM, PLA2G4A, PLA2G6, PLAG1, PLAUR, PLIN2, PLTP, PLXNB2, PM20D1, PML, PNO1, POLE2, POLQ, POR, POU2F2, POU6F1, PPARA, PPIF, PPP2CA, PPT1, PRDX1, PRDX6, PRKAA1, PRKAA2, PRKCB, PRMT5, PRMT6, PRMT9, PRNP, PROM2, PROX1, PRRX2, PSAP, PSEN1, PTBP1, PTEN, PTGER3, PTGS2, PYCR1, QSOX1, RAB14, RAB17, RACK1, RARS2, RBCK1, RBM15, RBMS1, RBMX, RBX1, RELA, REST, RETREG1, RHOT1, RIPK3, RNF182, RPA3, RPL11, RPL5, RPL7, RPL8, RPS3A, RSL1D1, RUNX3, S100A4, SAT1, SAT2, SC5D, SCARA5, SCD, SCGB1D2, SCUBE3, SEC24B, SELENBP1, SELENOK, SELENOP, SEMA5A, SENP1, SENP3, SERF2, SERPINB12, SERPINF1, SESN2, SETD7, SETDB1, SF3B1, SGK2, SH3BGRL3, SHARPIN, SHC1, SIRT1, SIRT3, SIRT6, SKP2, SLAMF8, SLC11A1, SLC11A2, SLC12A5, SLC1A5, SLC25A10, SLC25A13, SLC27A4, SLC27A5, SLC2A12, SLC35F2, SLC38A1, SLC38A5, SLC39A14, SLC39A7, SLC39A8, SLC3A2, SLC40A1, SLC47A1, SLC6A14, SLC7A11, SLC7A5, SLIRP, SMARCB1, SMG9, SNAI2, SNCA, SND1, SNRPB, SOCS1, SOCS2, SOD1, SOD2, SOX15, SOX2, SP1, SPARC, SPC25, SPCS2, SPHK1, SPINK2, SPTBN2, SPTLC1, SQLE, SQOR, SQSTM1, SREBF1, SRPK1, SRSF2, SRXN1, SSBP1, STAT1, STAT3, STC1, STC2, STEAP1, STEAP3, STING1, STK11, STOML2, STUB1, STYK1, SUMO1, SYVN1, TAF15, TAGLN, TALDO1, TAX1BP1, TBCA, TBK1, TBX5, TCEA1, TECR, TES, TET2, TF, TFAP2A, TFAP2C, TFCP2L1, TFR2, TFRC, TGFB1, TGFBR1, TIGAR, TIMP1, TIMP2, TLR4, TMED10, TMED8, TMEM164, TNF, TNFAIP3, TNFRSF19, TNFSF11, TNFSF9, TP53, TP63, TRAF6, TRIB3, TRIM11, TRIM21, TRIM26, TRIM3, TRIM33, TRIM36, TRIM54, TRIM59, TRIM6, TRIM69, TRIM7, TRPM4, TRPM7, TRPV4, TTBK2, TTC7B, TUBA1B, TUG1, TXNRD1, TYMS, TYRO3, UBC, UBE2D2, UBE2D3, UBE2G2, UBE2J2, UBE2K, UBE2N, UCHL3, UCHL5, UFL1, UHRF1, USF1, USF2, USP10, USP11, USP14, USP19, USP3, USP35, USP48, USP7, USP8, UTP11, VDAC1, VDAC2, VDAC3, VIM, VIRMA, WDR5, WDR76, WTAP, WWTR1, XBP1, XPO1, XRCC6, YAP1, YME1L1, YTHDC1, YTHDC2, YTHDF1, YTHDF2, YWHAE, YY1, YY2, ZBP1, ZC3H13, ZDHHC16, ZDHHC8, ZEB1, ZFP36, ZNF350, ZNF8, ZSCAN25
